Source: Rummagene, which extracts columns of genes from supplementary tables. Genes are given as human symbols even where the study used another organism, and not in the table's order.

Genes (8): DGCR8 GAPDH IL13 IL4 IL5 IL6 JAK1 STAT1
Column: 12967_2022_3375_MOESM5_ESM.docx-0-Gene; 12967_2022_3375_MOESM5_ESM.docx-1-Gene
Caption: Shiga, Japan. For miRNA determination, the miRNA First Strand cDNA SyntH&Esis (Tailing Reaction) kit (B**5**)  Additional file 5: Table S1. The expression of IL-32, JAK1 and miR-155 in AD-RHE mouse models treated with sh-JAK1 or miR-155 inhibitor detected using RT-qPCR; n = 10, * p < 0.05 vs. control mice

Paper: PMC9097387
